Source: Rummagene, which extracts columns of genes from supplementary tables. Genes are given as human symbols even where the study used another organism, and not in the table's order.

Genes (548): TRIM23, LY6E, ZMPSTE24, LORICRIN, HSD17B11, ATP6V0C, NPIPB3, MINK1, HIC1, PLA2G2E, BEGAIN, REV3L, HNRNPUL1, CRISP3, USP25, GRM5, MFNG, HCK, PITPNM2, PTCD1, OSM, C21orf58, TMEM127, ADGRG1, FBXW10, UFM1, CORIN, S100A5, RAB11FIP2, MRPS18B, SLC25A44, TRIM34, SLC16A4, UGT2B17, BHMT2, IFNA16, UHRF1, MAP1A, MAGED2, PANX1, FOXE3, CSNK1G3, DDX19A, SNAPC4, NUBP2, DRAP1, ID3, SNRPB2, TSSK2, OTUD6B, CEP135, KCNS2, TSPAN16, HGS, KCNQ4, SCGB2A2, TUG1, SCN3A, SNW1, ENOX1, LATS1, XPNPEP1, AKAP3, NRBF2, CRABP1, OBP2A, MALT1, DENND11, CENPQ, POT1, GPATCH2L, EDN2, GABRG1, POLD4, CYLD, MOV10L1, GANC, WDR45B, METTL5, SOAT2, F5, BTBD1, CHPT1, DNPH1, ATF5, PAX9, ARPP19, POMGNT1, CLDN6, HLA-DRA, NPY2R, LRRN2, PPP1R13L, CD46, PDE1A, PGK2, JUND, FXR1, IRS2, CAST, RPL32, MTTP, IL20RA, LARP7, PARL, SMARCE1, ETV2, SIX2, MSX1, NME3, CES3, CSK, C14orf132, NEUROD4, SERTAD4, NOX4, SOX10, ALAS1, TBX20, EEF1G, GUCA1A, GIGYF2, TRAPPC2B, TMEM9B, EMC2, TRIM2, CWC27, CCDC25, CDK18, PTH1R, ATP8B1, CASP1, EFR3B, ITPK1, ADPRS, GABRD, FUT2, LGALS14, REST, IFIT5, ARFRP1, CD47, CDC14B, FAN1, KLF15, ASMTL, GADD45G, PPIL3, RBM7, EMCN, SERPINB8, MYBPC1, NR0B2, PRDM13, DPF1, OTOF, MARCKS, HEATR5B, REC8, NTRK1, ACACA, TMEM70, FRS2, MPV17, PIGK, MORC1, JUP, ZBTB40, SLC25A27, ACSL6, LRRC49, RPN1, GLRX, TCF7L2, SEZ6L2, POP1, CELF1, ZNF385A, DNASE2B, CFD, SH2D3C, NVL, ADH4, HOXA4, GSK3A, AHRR, NIPBL, TFPT, ZNF521, FZD3, YAP1, CLN5, TBXAS1, ARL3, PNPLA2, NR2C1, TSPAN8, DNAAF2, ROBO4, SPAG11B, GNB4, PPARD, EIF5A, FCN1, GZMM, RGS6, URI1, MAPK14, AK5, CASR, PCDHGA9, EPB41, SCCPDH, PDP1, PLAAT4, SDC3, MSH4, P2RY4, MAFB, CCL1, ANKHD1, CDKN1C, GATM, KCNF1, NEK4, SPINT3, SEPTIN1, RPRD1A, VPS36, NOTCH4, CNOT3, LAG3, CFAP45, GYS1, RAB20, VPS50, CDK13, SACK1E, PCDHA10, RAD51C, CSDC2, UBE2D4, BRAF, ZMAT5, OPHN1, RAB11FIP5, CDK12, ZW10, PLK3, KCNA3, FABP2, CDC123, CD7, CD207, CCR3, RBM47, SLC48A1, HSD17B10, MYL11, WDR41, ZFP14, APOBR, VCX, LILRB2, ERP29, TSPAN3, OR2J2, CACNG8, CYRIB, MMRN1, ZNF16, MRPS17, KBTBD2, SIX6, CALCOCO1, TRAF2, EIF3B, SMARCA1, GCNT4, COPS3, PRKDC, CYP39A1, S100A7, KDM3A, EGFL7, BPY2, RETN, MAT2A, TMEM186, MID1, LRP1B, UBE2A, ERC2, KCNA10, EEF1E1, TIMP1, BMP2K, FGF14, SCAMP2, RGS12, SF3B2, CAPZB, IL1RAPL1, HBB, TUBB2A, AGK, EPS15L1, SEMA6C, PRPH2, SEMA4B, IMPA2, PIGQ, ICA1, C5orf15, MARCHF4, TMEM50A, PRRC2C, SCN3B, ZNF592, RAI1, B4GALT7, SKAP2, PTRH2, SLC43A3, CCNA2, GMPPB, TSNAX, MAGEA3, GOLGB1, ACKR1, TXN2, CASP14, MRPS30, CKS1B, MATN1, ABCA1, LIMD1, OPTN, FBXL2, ST18, IL1RN, GRHPR, SULT1C2, CBX3, ABI2, TUBA3C, KIF26A, NDUFA10, SULT1A3, ZNF630, GRM7, TMEM131, YEATS2, CWF19L1, HOXC4, CAPN11, CARS1, ZNF609, SOAT1, TAF10, TRPC4AP, CHST3, CDC42BPG, TRIM35, SRRM2, UTP20, IL12A, ABCA6, TAB1, HBE1, GMPS, RNF126, CETN2, CDC6, FOXF2, PPP1R14B, NAGPA, CYP2C9, CDY1, PLCG1, TUBA4A, ST7, NDST2, TRIM17, CYB5R2, SWAP70, LY6K, GNMT, UQCRQ, ALPI, INSIG2, PITPNB, FBXL5, WDR46, ZNF226, CHST7, FOS, SLC20A2, SHOX, CA6, MKNK2, THUMPD1, S100A6, ANXA10, TGDS, CYP2A6, TFAP2A, ANO10, ZNF202, HEATR1, DYRK3, CEACAM19, SYT13, PPP2R1A, MPG, PCDHA7, E2F5, GRK1, POMT1, TFR2, CTSA, TST, FUT3, DGAT1, B3GAT3, IL16, CT55, ARC, HMGA1, CCL20, EIF3C, PECAM1, GUCY2D, ARRDC2, RAB3GAP1, MCM2, STX7, ZNF146, DONSON, U2AF2, HIC2, IQGAP2, H4C4, ALPP, CABP5, B3GNT2, ERV3-1, PCDHGB1, LHFPL6, HPSE2, DPM1, ANAPC10, LTBP2, MT1B, XKR8, ADAR, TFDP1, STK31, CACNA1B, SOX18, GNB5, PDLIM3, CYP2B6, INVS, SPINK1, PF4, ZNF223, CYP2D7, NNT, RPS6KA2, EIF3G, FAM120A, CHMP5, SGCA, SULT1B1, HES1, PRKCG, SERPINA3, TP53TG5, PLIN1, PDE4B, IQGAP1, DHX35, HPD, GABBR2, CCZ1, FCGR1A, ELOVL2, POLR1D, ATG2A, CSF3, GLUD2, AGPAT2, CLCF1, MAU2, PPP1R7, METTL9, DCTN6, FAM178B, PLEKHM1, CD63, AKAP13, ICE1, RPL7, RPS20, DNAJC9, EYA1, MT-ATP6, RBM28, TAF7, CLK4, ANK1, IQCE, FAM53C, INPP5B, PCDHAC1, SNRPE, XIAP, SLC17A6, FAM107A, RGCC, DYM, COL6A1, TCIRG1, SLC2A2, TMCO6, ALDH4A1, SLC2A5, CTSB, SP140, SUSD5, TXNRD2, LIPA, CNTNAP2, TOP2B, TRIM25, SYNPO, PSCA, NCAM2, GBF1, RPP25, THBS2, OSBPL2, MRPS27, KLK13, SPTBN5, DARS1, ADGRL2
Column: sj-csv-1-bbi-10.1177_11779322241256459.csv--Symbols

Paper: PMC11135093
